Gene lists read by software from the paper's tables and supplementary files (Rummagene). Names were converted to human gene symbols, whatever the organism studied; row order is not kept.

Genes (38): UGDH, KPNA6, PON2, NDP, LZTFL1, SGK1, MET, FKBP4, KIF1A, SCN1B, ALDH3A2, DDX27, EIF5B, ERAP1, FAM20B, KRT14, TMED2, NEDD4L, OGDHL, RRAS2, ZNF195, ABHD3, HPN, ST3GAL5, BACH1, MAL, ERCC3, NF1, HMG20B, SESN1, WDR45, ZNF451, ZMYM5, RPL10, VGF, SLC35A5, ZNF592, GALE
Column: v1.xml-Table_2-Gene_name

Paper: PMC3082476
